Paper: PMC8603377
Gene lists read by software from the paper's tables and supplementary files (Rummagene). Names were converted to human gene symbols, whatever the organism studied; row order is not kept.

Column: Table_1.XLSX-Expression_of_model_genes-ID
Caption: using RSEM (v1.2.12). The sequencing and clinical data of these samples were summarized in **Supplementary Table 1**  Click here for additional data file
Genes (10): IGFBP2, FMOD, ACTN1, BGN, BCAT1, PLAT, FABP5, COL1A2, TOP2A, LGALS3
